Source: Rummagene, which extracts columns of genes from supplementary tables. Genes are given as human symbols even where the study used another organism, and not in the table's order.

Genes (10): ATP5PF, F10, F11, F2, F3, F5, F7, F8, F9, FUT1
Column: marinedrugs-20-00633.nxml--Sample
Caption: hot water with glycerin and an anti-microbial agent was added and mixed until homogenous (**Table 4**)  Composition of formulationsWaterF1F2F3F4F5F6F7F8F9F10F11Placebo

Genes (9): ATP5PF, F10, F11, F2, F3, F5, F7, F8, F9
Column: marinedrugs-20-00633.nxml--Formulations; marinedrugs-20-00633.nxml--Formula
Caption: hot water with glycerin and an anti-microbial agent was added and mixed until homogenous (**Table 4**)  Composition of formulationsWaterF1F2F3F4F5F6F7F8F9F10F11Placebo

Paper: PMC9605125
